Gene lists read by software from the paper's tables and supplementary files (Rummagene). Names were converted to human gene symbols, whatever the organism studied; row order is not kept.

Genes (2314): HLA-A, CYLD, ETFDH, WDR81, ADGRE2, ADAMTS2, ANKDD1A, XRCC1, FHL3, LAP3, LIPT1, TRABD, TTYH2, NUDT2, CDK10, EXOC3L4, PYCR3, RIOX1, FBXO28, DGKE, S1PR4, RGS12, TYW3, RAB3IP, TUBB2A, PPIL3, RNF6, HPS5, MANBA, SURF1, FCER2, LRRC23, FAM221A, DR1, KCNE1, YEATS4, TMEM245, NOMO1, AKR1C3, EXOC1, MAST4, MS4A7, HPN, HES4, CREM, MMP24OS, ST3GAL4, RPS28, AMDHD1, NUDT7, SNAP29, MYOM2, MTMR10, SELENOK, MOB4, ATP11B, CASP8, PEPD, CD300C, PPWD1, TRAM1, NLN, MMP7, NOPCHAP1, AZI2, OLIG2, HSBP1L1, YIPF5, SRGAP2C, MILR1, STK17B, JAKMIP2, ATP5MC3, RNMT, STAU1, TMED8, ANKRA2, VPS37C, MRPS18C, NDUFB9, RMP64, RBM47, CPSF2, TPM4, ARRB1, SFMBT1, SIPA1L2, MPDU1, ALKBH3, RAI14, AMZ1, MAF1, SPAG1, CRIM1, CPSF1, IAH1, DCSTAMP, SNX4, SPTLC2, GOSR1, TSTD1, TM4SF19, PRELID3B, GNPDA1, NACA, CCDC77, USP3, SERPINE2, MFHAS1, CCNT2, ABHD3, HDGFL3, PDHB, PHGDH, CALM1, KCNJ11, TMEM109, SLC16A1, PSD4, CAB39L, PILRA, MKNK1, ZNF124, TRPM7, KLHL5, JAG1, MRPL48, SHROOM1, LIMK1, CYBRD1, CTNNA1, SPOPL, PSMB1, MFAP5, SLC4A7, NPLOC4, PIGN, TULP4, RAB2A, TPSB2, SNRPD2, HSPA4, KLHDC10, TMEM220, DBNL, SERPINA1, S100B, PLEKHA2, RSRC1, C12orf75, CCT3, LYSMD1, OPTN, PRKAG2, SLC1A5, PIK3R1, XRRA1, PGM2L1, DPYD, TGS1, PPRC1, HPS6, DPH3, CHMP1A, CLDND1, METTL1, C1orf50, PLXND1, ENPP2, SNRNP27, PSAP, TDRD9, IL1RN, VPS35, RPL13, CMTR2, XAB2, PPM1F, UBE2G2, CSNK2B, MAP4K4, GRAMD1A, SPATA7, ACTN1, NEMP1, RARRES1, CCT8, APIP, OAT, SLC25A24, CARD19, MFN1, SPPL2A, PICK1, ARID5A, VARS2, MSC, GSTO2, ARHGEF11, PFDN5, PARK7, GTF2H5, MBD6, DYNC1I2, ZG16B, SLC1A3, POLR3H, DENND3, PELI1, ABCA1, CYBC1, PAFAH1B2, C22orf42, SULF2, RASGRP1, SLC60A2, MRPL14, PTGES3, SIRT1, ATP5MJ, TIMM10, ANPEP, PFDN2, DUSP18, SCAPER, TMEM255B, BAIAP2L1, FNDC3B, TRRAP, ZZZ3, TRIP6, ZBTB17, CXCL1, PDCD1, NSUN2, EIF5A, PLXNA1, NQO2, WDFY1, DTX4, A4GALT, SERPINB2, IL6, CCT6A, VOPP1, SLC24A4, SMIM10L1, PRKD3, ATP1B1, STMP1, AMPD2, CEP85L, ZNF613, PRMT6, EFTUD2, DCLRE1B, CCM2L, RETREG3, ZWINT, CCR5, STEAP3, MED28, GNA12, CUTA, TMEM18, AEN, ITGA7, CRADD, ARSA, IVNS1ABP, NR2C1, ABCF1, TMEM176B, CD9, ARFGAP3, SH3BP2, CTSS, DYSF, CCDC92, WDR6, C19orf47, CNDP2, IER5, NSA2, MEFV, PCYOX1L, HELZ2, CLHC1, TP53, BNC2, RPS24, HSD17B12, LFNG, CSTB, FAM110B, RNASE6, CDC25B, TMEM209, UBE2G1, TMEM70, ADAM28, PPP1R17, USP4, SCRN2, SLC35E2B, HSF2, TREM1, NDUFC2, UCP2, RBPJ, ATP5IF1, NADSYN1, IGHMBP2, HNRNPA2B1, TPGS2, RDX, TMEM203, MKRN2, PAM, DNAJC21, P4HA2, EIF2B3, SMARCB1, YKT6, TPM1, SPTBN5, REST, FXYD5, PMM1, THOC6, GPR42, SH3PXD2A, TYW2, DHX32, SRGAP1, GATAD2B, UROD, ABI1, SMPD4, CDC23, TNKS2, CEP170B, EIF5, MGAT1, TCP11L1, WRAP73, CHAF1A, NUCB2, LMF1, CHRNE, MINK1, LTBR, LIMA1, USP47, BCR, TET2, SLC1A2, RPS26, TBCK, RPL14, ZBED5, IFNGR1, VMO1, ZCRB1, ZNF322, ADD3, PPP3R1, ABO, TLR1, ADM, FAN1, GIGYF2, ZFYVE28, BIN1, UST, FN1, TMED5, RPS3, CD52, GPX1, NKX3-1, PPFIBP2, KDM3B, ADSS2, ARHGAP9, TXN2, STRADA, RNF2, LILRB1, MBD2, NDUFAF5, ALOX5AP, PITHD1, NSMAF, HCAR2, SRI, ASXL1, NIPSNAP2, SEC11A, CTSB, WTAP, RFX1, TFAM, RETSAT, TFDP1, QDPR, FCER1G, LRRC3, AAMDC, CTDSP2, BRAP, CPEB2, MAP2K1, ICAM1, METTL18, UBTD2, FPGT, KIAA0930, HIVEP2, PLEKHO2, PGD, RFTN1, XAF1, ALDH3A2, HS3ST1, RIMKLB, AP3M2, GBP3, ZNF493, DCPH1, PTP4A1, UQCRH, MAP3K11, CIB1, NAAA, IFT57, CD84, FBXO21, PMF1, EIF2B2, GAL, PDLIM4, HLA-F, MRPL32, COA1, RBMS2, RNASET2, CDK19, SLC25A19, NRP1, ADK, SLC15A4, AHI1, APBB1IP, ABHD2, OTOF, SCPEP1, PARP9, GYPC, SMCO4, TTC39B, ACTA2, LILRB2, UAP1L1, ADISSP, CD37, RINT1, CCDC57, SELENOO, PAPSS1, USP12, SLC17A5, UGGT2, ZBTB46, DOCK7, PDCD6IP, NDUFB3, EIF4ENIF1, IPO5, SLC25A13, CAT, VEGFA, LMAN1, STK4, TPP1, HLA-G, CHST13, SART3, CASP1, FLYWCH1, LIG1, EML3, TUBB6, COL23A1, TMEM9, ATG10, MMAA, ANKRD26, ENGASE, NPM3, WDHD1, SNCA, RNPEP, AP4E1, TANK, KLF5, ZNF706, GORAB, PEX7, PRKAR1A, PLIN3, PPID, SMARCD2, SFMBT2, STK25, LDLRAD4, SCN1B, SPRYD4, PPP2R1B, PHACTR2, PNRC1, RBBP5, LIG3, ALDH9A1, NDUFA12, PPP1R3B, SNIP1, CALHM6, SH3GLB1, HSD3B7, PHACTR4, MAS1, PDSS1, CDA, ANGPTL6, S100P, WASHC2C, ELF1, ST3GAL1, ZNF502, ENPP4, COL4A2, AXL, GLMP, CTSD, H2AZ1, PHYH, FAM111A, ZNF366, HPS1, SBNO2, DOK3, CNIH4, TMEM263, CBR3, TOMM22, FBXL17, AGRN, CPNE1, AMFR, LXN, MAPKBP1, C3AR1, STARD3, IFITM2, ZFP90, OTUD1, WBP2, SH3BP5, UNC5B, SMG9, MFSD1, ZNF593, ZNF518B, AKAP10, POLR2E, WWP2, UIMC1, JAZF1, DRAM2, PYGB, MFSD6, CEP15, H1-0, BAZ2B, SYNPO2, MEF2A, MRPS7, AKR1C1, ITGA6, RBBP8, PEX1, IL17RC, SCARB1, MRPL28, CYP27B1, MYO5A, SPRING1, TTC39C, DRC8, AP2S1, IGFBP2, ATRAID, ZNF772, ETS2, COX15, ZNF639, PTP4A2, SLC35D1, MRPL51, UBA52, HAUS5, ZNF197, NPM1, ITGAM, PPIB, MYO10, SEMA3C, WDR91, ACCS, TMTC1, ANAPC13, ZNF598, TFG, RCCD1, PYGL, TOP3A, ATF5, NDUFAF8, S100A12, CCDC81, TSC22D1, LYZ, NCBP2, RNF146, HEBP2, KLHL20, FRMD4B, AMIGO2, RUBCNL, YIPF4, MB21D2, RAB29, SRSF2, COLEC12, ADA2, VPS4B, AGAP3, IL36G, CSF1, YWHAG, CD14, POGLUT1, CMKLR1, PPP3CC, CAPG, LLGL1, PPT1, TMEM128, ZNF429, SNX16, ZMYND15, MYO1D, ABCC3, LITAF, BBS2, NDUFA6, CWF19L1, MS4A14, ATP9B, RPH3AL, ZC3H12D, OGDH, RMND1, RDH13, CD55, ATP5MK, RCSD1, OSGEP, DDX11, PEX6, HRAS, EVI2A, LRRC25, SRP14, MRPL43, ANKLE2, COPG2, FASTKD4, TAP2, SRP72, AMD1, NMB, PPP1CB, RMDN1, MTFR1, SPP1, TRMT61A, RPF2, NDUFS5, NFE2L1, EIF2B1, CAPZB, SPEN, ENO1, SEMA4B, CCRL2, PPP2R3C, PPP6R2, POLE4, NME1, MGST3, ARV1, SARAF, LILRB4, MED4, DLL1, EGLN1, ANXA11, YBX3, TFPI, UBE3B, IL4I1, BKGD, ABCA7, P2RY2, PRR13, LILRA5, RMI2, TRIM24, NLRP2, ZNF37A, CLEC4E, TATDN2, NCF2, SCFD1, FCGRT, IRF8, PPARD, CBX3, PNMA1, CACUL1, GSTO1, RHOQ, CEACAM21, CCND1, PNKD, BBS5, USP40, USO1, WDR12, PADI2, ADGRE1, SIRPB1, MRPL21, SYT1, TFEB, CASP3, REX1BD, DHCR7, ACP2, CD151, BMP2K, RETREG1, LRRC8D, SPSB1, CCDC50, SKIC3, INO80C, BRI3, SLC35E4, TMEM50A, LAPTM5, ANXA6, SEMA4D, MLF2, CYB5R2, GCC2, WDSUB1, LRRC32, TRPC4AP, RBM23, CTNND2, FAM177A1, ADO, ISG20, AKR1B1, MTRF1L, ZNF641, BCL2, ABTB2, LAMC1, MAP2K4, DNAJC8, PDPN, SERINC2, WDFY3, FPR3, PIM1, DAXX, PLEKHF2, TAF1A, SHOX2, VNN1, EIF6, NMT2, CEP19, HOXB2, SLAMF8, CLOCK, EOGT, TRAF1, RNF4, ENDOG, RFWD3, METTL13, SVBP, TKT, RPS9, CEP43, COPS5, CTSC, FFAR2, MYOF, LY6K, CLN8, RPL8, ISCU, LRRC8B, FAM174C, RIN3, ITGAV, B4GALT7, MED24, GNA11, MCM3AP, TXNL1, PDGFA, PITRM1, KNSTRN, LYRM4, CAST, C6orf120, DDAH2, WDR45B, ARL1, PIGP, ZNF624, ZNF654, CHST2, ZNF563, RAB8B, GAA, LEPR, TBC1D12, EXT2, PMP22, MKKS, MRS2, PHLPP2, ABITRAM, SRP54, MASTL, ITM2B, ZSWIM7, ABCD3, PAFAH1B1, GLIPR1, DIMT1, RNF13, TTC32, CRYBG1, TMEM116, RAB28, GPR157, ECE1, UBE2E2, CYP1B1, TPMT, FZD1, LASP1, BMAL1, ERP44, SRGN, PRKCB, NPHP3, KCTD20, UBAC2, CCDC66, ACOT2, CREG1, INPP5D, FAM107B, WDR4, NMI, TIFAB, FOLR3, SDHC, STK10, COA6, TDRD3, HRH1, SRD5A1, TREML4, RNFT1, GCNT4, NEU4, EXOC3, N4BP2L1, ASAH1, ERRFI1, NUCB1, DHX40, HK2, SEC63, KLHL6, SSBP3, COMMD10, AP4M1, PRLR, SERPINE1, BNIP3L, BLTP3A, RPS27L, CCNYL1, HEBP1, FAM3D, CXCL16, CHMP1B, KCNMA1, MTF1, PRKAA1, TMBIM4, KIAA0040, ZDHHC7, ARRB2, DLC1, IL18, ITPR1, MDM2, RTF2, ITPA, CCNB1, C1QC, LHPP, PLEK, THEMIS2, NIPAL4, ZNF320, GGACT, ZNF155, MRPL54, ELOC, PHLDB1, PIAS2, PTGER4, CENPC, SNX21, JAML, TMEM106A, TENT4B, B3GALT6, TNFAIP8, RASA3, MFGE8, APBB3, NUP43, BASP1, BTN3A1, LPGAT1, ARPIN, DGKQ, CLINT1, COPS6, CD59, IL27RA, DAB2, FAM20A, DLG4, FADS2, SPG21, LILRA6, ATP6V0A1, SLC12A2, PROK2, ADAM15, TTLL4, XPNPEP3, CCT5, CCDC106, IL6R, ANXA2, TACSTD2, ATP6V1B2, CD70, ADAM8, GDI2, TLCD2, WDR48, SURF6, FASTKD1, C4orf33, POMT2, YWHAB, GSR, LOC400499, ICAM2, CTNNAL1, MICB, FBXO4, VWA5A, DUSP16, SLC35A4, ZP3, CAMKK2, SNTB1, EGR2, BIN2, LCLAT1, GIMAP2, FAM89B, SUMF1, GSDMA, TRPM2, SGSH, ELOVL7, NXN, ALDH16A1, SNX1, GGTA1, CYP4V2, SCAMP1, SFSWAP, TMX1, PRKD2, NARF, PTK2B, SPATA20, RPS6, RRM1, MLC1, TSPO, CD2AP, UBC, CAP1, JKAMP, LCP1, TRAPPC4, VDAC2, JUP, GXYLT1, ARF4, GNL2, AGA, MRPL4, ZNF550, CYRIB, EXOSC9, TBCEL, KLF2, FKRP, GPAA1, CD83, SNX13, ARHGEF40, PPP4R3A, STON2, PPTC7, VPS8, DPY19L1, TBCA, ZSCAN21, IFNAR2, ADAM12, PPP1R15A, SERPINB8, TRIM36, LMBRD2, PRPSAP2, IL7R, ADAD2, CYBA, GNG2, GRIN2D, ZNF132, TMEM51, ADIPOR1, HIF1A, GTF3C5, MICU1, UQCC5, EXOC8, KSR1, C12orf57, EIF2A, AAK1, FARSB, MAP3K4, VKORC1, ATP6V1A, CCNY, BTBD7, ZNF420, TSEN15, VDR, REEP5, STX3, FAM3C, MRPL18, NDUFA2, ABCC5, TMEM170B, BTN3A2, EVI5, SSTR2, DMAP1, CHID1, SETD2, DTNB, ARPC3, TBC1D14, VAMP4, CCDC7, TMEM45B, FTSJ3, CCAR2, AHR, TOM1L2, RAPGEF2, PTGR3, YPEL4, FHAD1, SF3A3, LIAT1, MAP1S, PCSK6, BTG1, RAB5A, KRI1, MAU2, TIFA, COG6, COA3, TMPO, HTT, TPD52L2, MGAM, PRRC2A, ZNF333, DDR1, ERO1B, TNFRSF10B, FBXL19, SLC35F2, SDS, FLNB, PSMD13, EP300, SPSB2, TBKBP1, GPSM3, HECA, PHC1, MTRR, SETDB2, PLEKHG3, FAM162A, ST14, TWF2, KCNK5, CEP63, PTAFR, ZBTB38, DNAAF1, MAF, SLC25A34, FCHO2, DDX60L, TMEM229B, HAGH, ERAP2, ELP5, NLRP3, IRF2, CHML, IREB2, AKAP1, STYXL1, AKIRIN1, ASPH, THAP3, ISOC1, NDUFA10, PNPLA8, EFCAB13, SLC67A1, HLA-B, KLF7, FBN2, LSP1, PNP, TRIOBP, CALM3, TMEM63B, USP15, TBC1D9, SRGAP3, EIF3A, ADGRL1, GARRE1, TMEM181, CDKN2AIP, EMILIN2, SCARB2, LONP1, NAP1L1, HLA-C, VMA12, ST3GAL5, MIF4GD, CYP19A1, COP1, ANKRD1, RAB27A, EPHB1, TUBGCP2, TRPM4, FKBP9, AIMP2, DCPS, CRYZ, FANCA, C1orf54, HS3ST3B1, WDR25, CD302, CKAP2, UBN1, ATP6V1E1, PPA2, BLVRA, STARD3NL, CUL4A, NSUN6, CCR1, E2F3, POLR3K, PDCD5, IQGAP1, AP3B1, TRIM37, ZNF83, SNX19, SYMPK, PMEPA1, DDT, HMGXB3, TRPV2, TBC1D8, SLC47A1, KDSR, BUD13, GASK1B, FARSA, SEPTIN2, KLHL12, IMMT, TTLL12, RAB5B, SLC36A1, NUP98, ULK4, TCF4, NUDT14, TMEM140, CXCL2, CFL2, APOC1, PACC1, NDN, NELFCD, CSF3, POLR2J, AIF1, FEZ2, LSS, TMBIM1, PLD1, PKIB, PHLDA3, BCAT1, LRPPRC, RWDD4, ZSCAN29, TDRKH, DDR2, ANXA4, MARCHF9, TMEM127, HBP1, D2HGDH, CTNS, BET1, ROGDI, PCMTD1, EBLN2, GSTM3, IRF4, PON2, GTPBP4, MANEAL, TRIM28, CARD9, C1QA, CITED2, SLC31A1, BAALC, ACADVL, MRPL42, DICER1, HLA-DRB5, PPM1N, C1orf122, FAM222B, ANO5, TSC22D4, TMEM163, PLBD1, PLTP, SOWAHC, ZFYVE16, TNFAIP6, HEG1, SRD5A3, DEF6, HDHD2, KRT10, YIPF3, CXCL12, ACOD1, GANAB, TM6SF1, AGPAT4, SSH2, SLC39A8, ZNF468, DCAF4L1, RPL9, ITGA4, JMY, ARHGEF19, NCF4, TIAM1, MEAF6, TMEM184B, TRIM27, MED23, PLEKHM2, TNC, KLHL8, MPHOSPH6, EBPL, CCDC69, TEP1, SLFN5, PHF2, NIPA1, ENTR1, ECHDC3, LLGL2, ADORA2B, ICOSLG, CFDP1, PRPF38A, TFPI2, TSPAN33, AFF3, LPCAT1, ZNF586, GRB2, GLTP, WAC, TCN2, BLOC1S2, VCL, FAM89A, RPA2, LDHA, BMF, AKAP11, MUL1, CYB5R3, ETHE1, APPL2, TMT1B, APOL2, MFN2, SLC43A2, GUCY1B1, STARD5, CHSY1, ACTR5, DEF8, STAT6, COX6B1, ASAP1, ST18, SERPINB6, DNAJC15, KCTD7, TPCN2, EI24, TAMM41, SDCCAG8, CYTH3, CTSO, EAF2, NDUFV3, WNK1, PID1, PILRB, ARSB, SERTAD3, TRIM4, GPR35, GGT1, NOP10, CFD, B3GALNT2, DHRS7, HSPA1A, RAB3IL1, GJA3, ANXA5, OPN3, GMIP, RAD51C, NT5DC2, IGSF6, SPI1, ANKRD28, ATF4, PLCB1, CENPP, PPHLN1, PGGT1B, CD86, ZNF738, HCLS1, FYRD1, PPM1M, CEP68, RNF167, LY86, SERPINH1, GBP7, RRN3, COMT, DCAF13, USP49, RIF1, SLC25A37, ITGB5, MRPS10, PITPNA, BSG, DOCK4, M6PR, LSG1, TGOLN2, CATSPERG, TIRAP, RNF26, PIGB, COPB1, AHRR, DNPH1, BTN2A2, C17orf67, UBE2L3, UBE2I, PTGIR, NME4, MMUT, RRP12, CH25H, TOR3A, SFT2D1, CLEC11A, HDAC9, CEBPA, EMP3, EXOSC6, CCDC25, GM2A, LAMB3, FOXK2, SCOC, PRXL2A, MPEG1, LPAR2, LHFPL6, FUCA1, KIAA1586, ZNF600, SIGLEC14, LIPA, MCM6, GNB5, CORIN, PLAUR, RAB31, PFKP, RPL28, CCNE2, KCNC3, IMP3, SERPINB9, MT1HL1, ZNF605, TTC3, NCSTN, SLC35A5, ARPC5, ABT1, SLC25A28, SHISA5, ARAP2, CSGALNACT1, MAP3K7CL, TSPAN4, IQSEC1, ANKH, GJB2, TNFRSF10A, SMPD2, SIGLEC10, MLF1, CLDN23, DEXI, LILRA2, SLC38A10, MBNL1, TNFRSF14, PTTG1IP, LIMK2, RPS23, C6orf62, FPGS, SUCO, BAK1, GOLM1, CELF1, ABHD17C, PVR, MARK3, GSTP1, NRBP1, INPP1, CHCHD2, CLIP2, GUCD1, XRCC5, SOCS1, BCL7B, YIPF1, RALGAPA2, SACM1L, B4GALT5, MTPAP, C2CD4B, NUDT12, DTX2, ADAM17, SLC25A46, SELENOF, CLEC2D, PRELID1, ETV3, GK5, TNS2, GPR27, ODC1, VIM, SGMS1, RPN1, GPR180, STOML1, HEATR3, ST3GAL6, PROSER2, VPS11, RTCA, MT2A, PHTF2, ETV3L, ADGRA2, RBCK1, APBB2, POLR3D, LRP10, MMP9, B4GAT1, NEK1, BID, ORMDL1, CDKN2D, SNX11, FKBP11, WARS1, TMEM87B, URB2, FLT1, GPR183, SGTB, NAP1L4, NEK3, TNFRSF18, GATD3, RO60, SMIM19, SRRD, AOAH, ADAMDEC1, GALC, NAGPA, GP1BA, CDC42EP1, LTA, P4HA1, ZNG1B, SPINK1, STEAP4, CHCHD5, KIF1B, TYMP, G0S2, PTGR2, DDO, GFOD1, CASP4, SLC12A8, NPEPPS, LRFN4, SNX10, NECTIN2, IGFLR1, MUC20, CPM, TAPT1, PTPRC, ATP8B4, HLA-DQB1, CDC42EP3, RNF19A, YBEY, SNRPD1, UBXN6, EARS2, MX1, NEFH, SDR39U1, NFKB2, NSL1, NABP1, EEF1B2, DDX18, LMTK1, SLC41A2, SGCB, ZNF329, PRNP, IMMP2L, LILRB3, RUFY1, TANC2, GAK, EPAS1, F13A1, ARHGAP25, ARRDC4, SNX9, TAF11, NOP56, PNKP, TMEM37, WDR18, TNFRSF21, POLR1H, RNASE2, LRMDA, MRPS14, GPR68, LACTB, CTSH, SH3PXD2B, ABRACL, CD209, TBC1D23, MPZL1, ZDHHC14, P2RY11, CPEB4, VASP, SLC35F5, C15orf61, IMPA1, MAP7, TMEM216, DRAM1, HNRNPK, SPA17, VASH1, CCZ1B, TRIM25, MYO1G, LGMN, CES1, CDKN2B, MGMT, HIKESHI, NDUFB8, CDK5RAP2, GSDME, CNNM4, CISD2, RNF14, EIF2AK1, BCL7A, NDUFB10, ASB1, P2RY6, PARP15, ALG11, U2AF1, ADH5, ID1, ZNF773, TPRKB, KDM8, VCAN, KIF16B, HCAR3, CSTA, TOMM34, SLAMF7, PIAS1, HLA-DQA2, METTL26, UCHL1, SNAP23, METTL9, C1orf216, KCNJ2, ADPRHL1, CCNB1IP1, FLRT2, BTBD19, NRIP3, NT5C3B, RELB, MED13, ADPRM, AP1S3, ZNF708, LEPROTL1, NDUFS8, MTA2, SIRPB2, SLC5A3, EPC1, RACK1, PALLD, WASHC4, AKAP13, ANP32E, GCNT2, CEP20, COX7A2L, ARHGAP21, DCBLD1, PLA2G4C, MYDGF, PTGR1, RPL7L1, TRIM13, ABCC1, TRMT112, ING5, CHI3L1, LGALS9, PGAP6, IL36RN, FAM120B, NCLN, NDUFB1, TULP3, GFPT1, GLO1, TTC9C, ZFAND2A, ACBD3, ELP2, LHFPL2, HSDL1, RNASE1, KIF13A, ATP23, MEX3C, ICAM3, NBN, BMPR2, GTF2A1, NECAP1, MTSS1, EIF3G, PSMB9, SNUPN, OSCAR, TUBB, MCM7, RGS10, ETFRF1, SPATC1, MAPK3, POFUT4, GFRA2, CASP7, HINFP, ERCC8, YPEL3, NAGK, PROCR, LPXN, VSIR, NAPRT, ZNF283, MCMBP, KCNK13, BCKDK, BNIP1, PKD2, TMEM217, C1QB, VPS36, CRELD2, AGTRAP, PSMA4, TXNDC15, GPATCH2L, SRSF12, NDUFS4, GATC, TSPAN3, DUSP3, CMPK1, SLC39A1, PICALM, DDX51, SRA1, PSMA6, PIGX, ORMDL3, OXR1, H6PD, PRDM2, GSPT1, ZNF516, GSTM4, HMGN1, DDX55, VNN2, EMB, NFAM1, CEP192, MARCO, DHRS1, HLA-DOB, FOXJ2, MEI1, RAB20, OAS3, APC, PISD, CD80, NDST1, SMIM26, TMBIM6, DARS1, SACK1G, IL1R2, CHCHD6, FEM1B, ZNF880, SLC68A1, KCTD12, CHCHD7, FRA10AC1, EPHB2, MBTPS1, ATOH8, MACROH2A1, POLR1F, PHF20L1, DCXR, MMP25, SLC18B1, SSU72, BABAM1, GPN3, ICMT, TRIP11, DNMBP, MALT1, SATB1, TSG101, MAN2A1, KDM1A, CLEC4D, NDUFAF1, NBAS, SLC29A3, UNC50, ZNF611, SLC44A2, PNPLA1, LATS1, GLRX, CPOX, CAPZA1, PRRC2C, CNN2, NAXE, SERPINB1, IFT74, ZNF506, TUBA1B, NTPCR, H4C3, ESYT2, POR, MTHFR, CYB5A, PHACTR1, PSMD2, SGPP2, SGK1, DENND5B, MCOLN2, TTC7B, B3GNT2, RNASEH2C, SPPL3, C14orf119, NXPE3, TNFSF12, MMP1, ITGAX, POLR2L, RNF187, FMNL2, ARL8B, EIF3I, TAPBPL, SQOR, TLR2, DDX17, GLB1L, CAND1, PDGFB, TGFBR3, TFIP11, THBS1, LYSMD2, UBA5, ACER3, HECW2, ZNF205, PRPF40A, CCT4, AFG2B, ZC2HC1A, TMEM176A, ATP8B2, TMEM64, EREG, DDRGK1, DPF2, NAV1, PKD2L1, PGM2, GFM1, CTHRC1, PHLDA2, NEMP2, TMEM170A, CARD16, DENND2D, SUMF2, LAIR1, TJP2, CTBS, PIGBOS1, TRIP4, DERL1, ARL15, SMARCAD1, LAPTM4A, THAP5, ZFP1, CLASP1, LGALS2, ST7L, FJX1, LYRM2, HIP1, PLAAT3, PAPSS2, MAP3K2, MRPL44, CEACAM4, SASH1, CFLAR, SLC9D1, TM9SF4, RNF216, PLCL1, CTSK, SMAP1, LEPROT, CCDC15, SLC25A11, DBI, RNF144B, APEH, MRPS6, PRRC1, ASRGL1, RPP14, CYB5B, STXBP5, CCNL1, CA2, HLA-DRB1, CENPN, NDE1, COPA, SAP30BP, BRK1, SRC, SPTLC1, CD109, NHERF1, CD33, CLYBL, GPAT4, BORCS7, PCK2, SND1, TCF7L2, ANKRD39, DAP, SLC7A11, BARD1, BAMBI, CFAP97, FAM43A, SIDT2, SH3BP1, GRK4, PLEK2, C1orf21, THAP4, MICA, LAMP3, TMCC2, SRR, IRF1, APOE, TNS3, CHURC1, SMCR8, MED22, CCR2, CHPT1, PARP8, FAM234A, MELTF, CBR1, RIN1, LRPAP1, HM13, WBP2NL, CLEC12A, GPR84, HLA-DQB2, ZNF100, PHF7, NVL, MOCS2, MYEOV, TSC22D2, LILRA1, DSTN, UPP1, COX17, GGPS1, ARL4C, TENT4A, DIP2A, RAC1, PCNX4, PI4K2A, PRMT2, DNTTIP1, APOBEC3A, SRBD1, OAZ2, VPS9D1, IMPDH1, YRDC, BANP, CYP27A1, SYVN1, FOXRED1, PAK2, CHST15, NCAPH2, NFE2L3, IFT88, HMBOX1, EVL, IL4R, IRF5, HLA-DQA1, USP53, GINM1, FDX1, GLS, MRPL41, CEPT1, TNFSF15, RPAP1, ERAP1, STX4, SNF8, USP22, HSPB1, CD82, C18orf32, FBXL15, SLC12A7, CLEC19A, PCYT1A, MZT2A, SMDT1, MAP3K8, RPS16, SOS1, SUPT20H, ARL14EP, RPS6KB2, MED19, SIRT7, MSH2, SPAG7, GPR141, PAG1, GNPTAB, PRR4, LRRK2, TFCP2, OSTM1, GOLIM4, MYH9, RHNO1, TUFM, RTN4, CAVIN3, TP53I13, MAPRE1, CARS1, ZNF107, RHOA, MDFIC, UBE2Z, RUSC1, TMEM80, BTN2A1, LYN, OCEL1, TMEM120A, RABEPK, ARHGDIB, BZW1, FBRSL1, MVP, MAP3K20, NMNAT3, ARRDC3, FFAR3, ZC3H18, STIM2, HDDC2, RPL36AL, CCZ1, NFXL1, DSTYK, MTHFS, SFXN3, CLN5, EEFSEC, SPOUT1, TPST1, FAM20C, NDUFA9, GBP5, TNNT1, SHTN1, NFRKB, PIKFYVE, WDFY4, ATIC, MRTFA, HEXD, ACSL5, UFSP2, SIRPA, CD40, ZNF432, MSH6, MGST2, TTC13, EAF1, SLC8A1, HELB, USP30, SLAMF9, ZBTB35, INSIG1, LY6G5C, CHST11, ARL5B, SETD9, LST1, CBX6, LTA4H, VAV3, LRP12, ALDH1A1, DPYSL3, PPP1R15B, MCTP1, CIZ1, SLC11A1, NEDD9, VDAC1, SIRAL2, UBAP2, GSKIP, DGCR6L, CEP164, ADAP1, SPATS2L, GGH, STAT4, RBM25, TCIRG1, MLXIP, EEF1AKMT2, HECTD1, DCTN5, GPX4, GLUL, CRAT, MSR1, PFDN6, FPR1, DEFB1, POMZP3, CST3, SMIM7, ASF1B, AP3S2, CCDC32, CENPW, P2RX1, LAT2, TRIM66, NOC2L, ELP3, IL10RB, ACTR3, RPL38, IFI27L1, HERPUD2, CHD1L, ZMAT3, AASDHPPT, EMP2, MYO15B, PDK1, USPL1, ATF7IP, PNPO, UVSSA, RTN2, OCSTAMP, EEF1AKMT3, CISD1, ACVR1B, EZR, GOLGA7, ABTB3
Column: 41467_2023_38994_MOESM5_ESM.xlsx-Sa_3h-ensembl_id
Caption: We identified **2**  Supplementary Data 2

Paper: PMC10241821 (part 2 of 3)
